Source: Rummagene, which extracts columns of genes from supplementary tables. Genes are given as human symbols even where the study used another organism, and not in the table's order.

Genes (29): APOE, ATP13A2, ATP1A3, DNAJC13, DNAJC6, EIF4G1, FBXO7, GBA1, GCH1, GIGYF2, GRN, HTRA2, LRRK2, MAPT, PARK7, PINK1, PLA2G6, PRKN, RAB39B, SLC6A3, SNCA, SNCB, SYNJ1, TAF1, TARDBP, TH, TMEM230, VPS13C, VPS35
Column: MDS-41-2096-s001.pdf-0-Gene

Genes (30): APOE, ATP13A2, ATP1A3, DNAJC13, DNAJC6, EIF4G1, FBXO7, GBA1, GCH1, GIGYF2, GRN, HTRA2, ID1, LRRK2, MAPT, PARK7, PINK1, PLA2G6, PRKN, RAB39B, SLC6A3, SNCA, SNCB, SYNJ1, TAF1, TARDBP, TH, TMEM230, VPS13C, VPS35
Column: MDS-41-2096-s001.pdf-0-Ensembl_gene_stable

Paper: PMC13518288
